Paper: PMC6215669
Source: Rummagene, which extracts columns of genes from supplementary tables. Genes are given as human symbols even where the study used another organism, and not in the table's order.

Column: 12864_2018_5173_MOESM1_ESM.xlsx-Table_S1-Symbol
Caption: the highest betweenness values in the network of up-regulated genes were JUN, FOS, NCOR2, FOXO**1**  Table S1. Genes with highest betweenness. Table S2. Local and Master regulators up-regulated. Table S3. Local and Master regulators down-regulated (XLSX 23 kb)
Genes (16): SMAD3, RHOB, JUN, FYN, FOXO1, NR4A1, CEBPB, TLE1, ATF3, CREM, RUNX2, FOS, NCOR2, HIPK2, SOS1, EPHB2

Column: 12864_2018_5173_MOESM1_ESM.xlsx-Table_S2-Unnamed_2
Genes (136): IRF4, GTF2IRD1, MRTFA, NCOR2, ZNF274, ASCC2, NR1D2, DCP1A, KLF4, NR4A2, NKRF, ELL2, ZNF331, PHF20, ZNF317, SOX6, FOXN4, MEF2D, PER1, PPARGC1A, BRD1, DIP2C, ANKRD53, MSX1, NFIB, HTATSF1, ZBTB43, POLR3E, WWTR1, SMARCA1, ZNF644, USF2, HIF1A, ZFAT, SNRPB, ARID1B, SUPT6H, ING3, NFX1, HIC2, RERE, CASZ1, FUBP3, EAF1, HTATIP2, NPAS2, BCL6, ABL1, E2F6, BZW1, ELL, TSC22D2, GLI3, ZMYND11, ZNF354A, TLE1, JARID2, SS18L1, ZBTB35, NFKBIB, DENND4A, BACH2, RELA, NRBF2, NR4A1, PAX8, ZNF189, KLF2, GMEB2, NFATC4, ID2, SIX4, CTNNBL1, NFKBIZ, ZHX2, TLE3, POLR3D, STAT4, ZNF589, PLAGL1, PRDM4, HES4, ZNF77, ZNF146, RLF, RARA, ZNF12, AFF4, JMY, HIPK2, XRCC6, KLF15, IRF2BP1, ZNF462, CEBPZ, KLF11, POLR2A, NR4A3, HEYL, RBM15, MAFG, SF1, ZBTB17, CREB5, TAF9, TBX3, FOSL2, SSBP3, SIX2, XBP1, ZNF394, EPAS1, ASH2L, SIN3B, TWIST2, ZNF202, CHD7, RBBP7, TBX15, ZNF550, ZNF140, ZNF44, ID3, NRIP1, FOXP4, CITED1, PDLIM4, RREB1, GTF2E2, ETV3, POLR1A, TOPORS, EWSR1, TOB1, NCOA5, CTNNB1

Column: 12864_2018_5173_MOESM1_ESM.xlsx-Table_S2-Unnamed_6
Genes (10): CREM, JUND, HSF1, CEBPB, JUN, NFIL3, CHD1, ATF3, FOS, CEBPA

Column: 12864_2018_5173_MOESM1_ESM.xlsx-Table_S3-Unnamed_2
Genes (142): ARID4A, ZNF148, SALL2, KLF9, SMAD3, IRF1, ZNF430, ZFP90, TSC22D4, SMURF2, CBFB, MLLT10, NAB2, NSD1, ZNF33A, CBX7, NFATC3, RGS14, PHF21A, ZNF514, SFMBT1, HOXC9, HOXC6, BRD8, SATB1, ZSWIM4, DBP, ZFP28, ARID3B, SEC14L2, ETV1, SIRT4, BCOR, THRA, ZBTB2, POU2F1, SMAD5, YEATS2, ZNF395, APC, SUFU, GLIS2, MXD4, SALL1, NFE2L2, SMAD9, NR2F2, LDB1, BTG1, PHF23, ELK3, RUNX1T1, ZNF248, MEN1, NCOA2, ETV5, HOXB3, EMX2, PYGO1, ZBTB7A, ELF1, ZFP30, DNMT3A, PARP1, CSRP2, HOXC8, ATF7IP, CNOT6L, SIN3A, BNC1, HOXA9, BBX, PPARG, KLF13, BRWD1, CREB3L4, CHD4, ZNF396, SREBF1, ZBTB1, ARNT, SIX5, PHF8, MITF, MCM6, ZBTB25, MCM5, PSIP1, TFDP2, REST, IRF2, TSHZ1, MXI1, L3MBTL3, TCF7, PBX2, TEAD3, MEOX2, PURA, JMJD1C, CBX6, KLF5, EHMT2, ZFP64, MCM3, SMARCA2, LIMD1, SMARCD2, ZNF443, RUNX2, ZNF641, RARG, NFAT5, BRIP1, SOX12, SPEN, PHTF1, MAF, MSC, STAT2, TBX18, ZBTB3, PAWR, TULP3, ATF7, IRX1, ZHX3, MEF2C, ZNF599, FOXP2, PHF12, RBL2, DMTF1, MRTFB, SP1, ZNF30, KLF3, HOXB4, ZNF445, NCOA6, AFF1, ANKRD42
